Source: Rummagene, which extracts columns of genes from supplementary tables. Genes are given as human symbols even where the study used another organism, and not in the table's order.

Genes (1474): AASDH, AATF, ABCF1, ABCF2, ABCF3, ABITRAM, ABRAXAS1, ABT1, ACAA2, ACADVL, ACAT1, ACIN1, ACLY, ACO2, ACOT13, ACOT9, ACSF2, ADAR, ADNP, AFDN, AFF4, AFG3L2, AGFG1, AGFG2, AGGF1, AHCTF1, AHCY, AHCYL1, AHCYL2, AHNAK, AHSA1, AIF1L, AIMP1, AK4, AKAP12, AKAP8L, ALDH18A1, ALDH9A1, ALDOA, ALG9, ALKBH3, ALKBH5, ALYREF, ANAPC16, ANKRD11, ANLN, ANXA1, ANXA2, AP2A1, AP2A2, APBB1, APC2, APEX1, API5, APIP, ARFGAP1, ARFGAP2, ARFIP1, ARFIP2, ARHGAP5, ARHGEF17, ARID1A, ARID2, ARID3A, ARID3B, ARID4B, ARL14EP, ARL3, ARL6IP4, ARMC1, ARPC2, ARPC5, ARPIN, ARPP19, ASPSCR1, ASXL2, ATF1, ATF2, ATF7IP, ATG12, ATP5F1A, ATP5F1B, ATP5IF1, ATP5PD, ATP5PO, ATP6V1E1, ATP6V1E2, ATP6V1G1, ATP6V1G2, ATPAF1, ATRIP, ATRX, ATXN2L, ATXN3, AUH, AURKA, AURKB, AURKC, BAG2, BAG6, BAZ1A, BAZ1B, BAZ2A, BBS9, BBX, BCL9, BCLAF1, BCOR, BEND3, BLM, BLNK, BMS1, BOD1L1, BPTF, BRCA1, BRD2, BRD3, BRD4, BRIX1, BRMS1L, BRPF1, BTAF1, BTF3, BTF3L4, BUB1B, BUD23, BUD31, C19orf47, C19orf53, C1QBP, C1orf174, C1orf198, C1orf35, C1orf52, C9orf78, CACYBP, CALD1, CALU, CANX, CAPZA1, CAPZB, CARHSP1, CAST, CASZ1, CAVIN1, CBFB, CBL, CBX2, CBX3, CBX5, CC2D1A, CCDC117, CCDC124, CCDC137, CCDC59, CCDC71, CCDC82, CCDC86, CCNH, CCNK, CCNT1, CCT2, CCT3, CCT4, CCT5, CCT8, CD2BP2, CDC37, CDC40, CDC5L, CDC73, CDCA2, CDK12, CDK13, CDK2, CDK3, CDK7, CDK9, CDKN2AIP, CDV3, CDYL, CENPV, CEP170, CEP290, CEP70, CFAP20, CFDP1, CFL1, CFL2, CHAF1A, CHAF1B, CHAMP1, CHD1, CHD4, CHD7, CHD8, CHERP, CHLSN, CHMP1A, CHMP1B, CHMP2A, CHMP2B, CHMP4B, CHMP5, CHRAC1, CHTOP, CIAPIN1, CIC, CKAP2L, CKAP5, CKS2, CLASP2, CLASRP, CLINT1, CMAS, CMTR1, CNN2, CNN3, CNP, COIL, COPS7A, COPS7B, CORO1B, CPNE1, CPSF1, CPSF3, CPSF6, CREB1, CREBBP, CRIPT, CRNKL1, CRTC3, CS, CSDE1, CSNK2B, CSRP1, CSRP2, CSTF3, CTCF, CTDP1, CTDSPL2, CTTN, CUEDC2, CUL1, CUL3, CUL4A, CUL4B, CWC15, CWC22, CWC27, CYCS, CZIB, DAXX, DBNL, DBR1, DBT, DCAF1, DCPS, DCUN1D5, DDA1, DDB1, DDB2, DDHD1, DDX1, DDX10, DDX17, DDX18, DDX21, DDX23, DDX24, DDX27, DDX31, DDX39A, DDX39B, DDX3X, DDX41, DDX42, DDX46, DDX47, DDX5, DDX52, DEK, DFFA, DGCR8, DHX15, DHX16, DHX36, DHX37, DHX38, DHX9, DIDO1, DIMT1, DIS3, DKC1, DLAT, DLD, DLG3, DLGAP4, DMD, DNAJA3, DNAJB1, DNAJC17, DNAJC8, DNMT1, DNTTIP2, DOT1L, DPF2, DR1, DRAP1, DSP, DTD1, DUS1L, DUS3L, DUT, DYSF, E2F6, EAF1, EBAG9, EBNA1BP2, ECHDC1, ECI1, ECI2, ECT2, EDC3, EDF1, EEA1, EED, EEF1A1, EEF1A2, EEF1G, EEF2, EHMT1, EHMT2, EIF1AD, EIF1AX, EIF2B3, EIF2S2, EIF3A, EIF3C, EIF3CL, EIF3D, EIF3E, EIF3G, EIF3J, EIF4A1, EIF4A3, EIF4EBP1, EIF4G1, EIF4G2, EIF4H, EIF5, EIF5A, EIF5A2, EIF5B, ELAC2, ELAVL1, ELOA, ELOF1, EMD, EML4, EMSY, ENO1, ENSA, EP300, EP400, EPB41L2, EPB41L3, EPC2, ERCC3, ERCC6, ERF, ESF1, ESRRA, ETFA, ETFB, EXOC1, EXOG, EXOSC10, EYA3, FABP5, FAIM, FAM133B, FAM169A, FAM50A, FAM76B, FANCD2, FANCI, FBXO45, FEN1, FER, FH, FHL1, FIP1L1, FKBP3, FKBP4, FKBP5, FLYWCH2, FMC1, FNBP4, FOXK2, FRG1, FSAF1, FTSJ3, FUBP1, FUS, G3BP1, GABPA, GAPDH, GATAD2A, GATAD2B, GATB, GEMIN5, GFM2, GGCX, GIGYF2, GINS3, GIPC1, GLRA1, GLS, GLUD1, GLUD2, GMNN, GMPR2, GNL2, GNL3, GNL3L, GOLGA8H, GOLGA8J, GOT2, GPALPP1, GPATCH1, GPATCH11, GPATCH8, GPI, GPKOW, GPN1, GRPEL1, GSE1, GTF2E2, GTF2F1, GTF2F2, GTF2H1, GTF2I, GTF3C1, GTF3C2, GTF3C4, GTF3C5, GTPBP1, GTSE1, H1-0, H1-1, H1-10, H1-2, H1-3, H1-4, H1-5, H1-6, H2AC11, H2AC12, H2AC14, H2AC18, H2AC20, H2AC25, H2AC4, H2AC6, H2AC7, H2AJ, H2AX, H2AZ1, H2AZ2, H2BC1, H2BC12, H2BC12L, H2BC13, H2BC14, H2BC15, H2BC18, H2BC21, H2BC26, H2BC5, H3-3A, H3-4, H3-5, H3C1, H3C15, H4C1, H4C7, HADH, HADHA, HADHB, HAGH, HAT1, HCFC1, HDAC1, HDAC2, HDGF, HDGFL2, HDIP1, HDLBP, HEATR1, HEATR3, HELLS, HEXIM1, HIBCH, HIC2, HINT1, HIRIP3, HLTF, HMBS, HMG20A, HMG20B, HMGA1, HMGA2, HMGB1, HMGB2, HMGB3, HMGCL, HMGN1, HMGN2, HMGN3, HMGN4, HMOX2, HNRNPA0, HNRNPA1, HNRNPA2B1, HNRNPAB, HNRNPC, HNRNPCL1, HNRNPD, HNRNPDL, HNRNPF, HNRNPH1, HNRNPH2, HNRNPK, HNRNPL, HNRNPM, HNRNPR, HNRNPU, HNRNPUL2, HP1BP3, HSP90AA1, HSP90AB1, HSP90B1, HSPA1A, HSPA2, HSPA4, HSPA4L, HSPA6, HSPA8, HSPA9, HSPD1, HSPE1, HTATSF1, HUWE1, HYCC1, HYDIN, IARS2, ICE2, IDH2, IGHMBP2, IK, ILF3, ILKAP, INCENP, INIP, INO80B, INTS10, INTS12, INTS15, INTS4, IRF2, IRF2BP1, IRF2BP2, IWS1, JADE3, JMJD1C, JPH2, JPT1, KARS1, KAT6A, KAT7, KCTD16, KDM1A, KDM2A, KDM2B, KDM3B, KDM4A, KHDC4, KHDRBS1, KHSRP, KIAA1143, KIF20B, KIF22, KIF23, KIF2A, KIF2C, KIF4A, KIF5B, KIFC1, KIN, KMT2B, KMT2E, KPNA1, KPNA2, KPNA4, KPNA5, KPNA6, KRI1, KRR1, KRT18, LARP1, LARP7, LASP1, LCORL, LDHA, LDHB, LEMD3, LENG8, LIG1, LIG3, LIMA1, LIMD2, LIN54, LMNA, LMNB2, LPP, LRPPRC, LRRC40, LRRC41, LRRC59, LSM12, LSM14A, LUC7L, LUZP1, LYAR, LYSMD3, LZTS2, MACROD1, MACROH2A1, MACROH2A2, MAGED1, MAGED2, MAGOH, MAGOHB, MAP2K4, MAP2K7, MAP4, MAPK13, MAPRE1, MAPRE3, MASTL, MATR3, MB21D2, MBD1, MBD2, MBD3, MCEE, MCM3, MCRS1, MCU, MDC1, MDH2, MDN1, ME1, ME2, ME3, MEAF6, MECP2, MECR, MED1, MED27, MED4, MED6, MEN1, MEPCE, METTL1, METTL16, MFAP1, MGA, MIDEAS, MKI67, MKRN2, MLH1, MMAB, MNAT1, MOB3A, MOB3B, MORC2, MORF4L1, MORF4L2, MPHOSPH10, MPHOSPH6, MPHOSPH8, MRE11, MRGBP, MRPL12, MRPL39, MRPL44, MRPL47, MRPS28, MRTO4, MSH2, MSH6, MSL1, MSL3B, MTA1, MTA2, MTA3, MTHFD1L, MTHFD2, MTREX, MVD, MYBBP1A, MYBL2, MYH9, MYL6B, MYO6, N4BP1, NAB2, NACA, NACAD, NACC1, NAMPT, NASP, NAT10, NBN, NCAPD3, NCAPG, NCAPH, NCAPH2, NCBP1, NCBP2, NCBP3, NCK1, NCK2, NCKAP1, NCOA6, NCOR1, NCOR2, NDE1, NDUFAF4, NDUFAF7, NDUFV3, NEBL, NECAP1, NEFL, NELFA, NELFE, NEXN, NFIA, NFIC, NFX1, NFYA, NHLRC2, NIFK, NIPBL, NIPSNAP3A, NKAP, NKIRAS2, NKRF, NNT, NOC3L, NOL11, NOL6, NOL7, NOL8, NOLC1, NONO, NOP14, NOP2, NOP56, NOP58, NOP9, NOPCHAP1, NOSIP, NPM1, NRGN, NSD2, NSD3, NSFL1C, NSMCE4A, NSRP1, NSUN2, NUCKS1, NUCLEOLIN, NUDC, NUDT21, NUFIP1, NUFIP2, NUMA1, NUP133, NUP153, NUP214, NUP50, NUP98, NUSAP1, NVL, OAT, OBI1, OCIAD1, OCLN, OGFR, OGT, OR4Q3, ORC2, ORC3, ORC4, OSBPL8, OTUD3, OTUD5, OTUD7B, OXCT1, PA2G4, PABIR1, PABIR2, PACS1, PAGR1, PAICS, PAK1IP1, PAN2, PAPOLA, PAPOLG, PAPSS1, PARD3, PARG, PARN, PARP1, PARVB, PATZ1, PAWR, PAXIP1, PAXX, PBK, PBRM1, PCBP1, PCBP2, PCBP3, PCBP4, PCF11, PCGF1, PCLAF, PCMT1, PCNA, PCNP, PCYT1A, PDAP1, PDCD4, PDCD5, PDCL3, PDHA1, PDHA2, PDLIM1, PDLIM3, PDLIM5, PDS5A, PDS5B, PELP1, PES1, PFDN2, PFKP, PGAM1, PGAM2, PGAM4, PHAX, PHB1, PHB2, PHC1, PHC2, PHC3, PHF10, PHF2, PHF20L1, PHF21A, PHF23, PHF3, PHF5A, PHF6, PHIP, PHLDB2, PIN4, PKN2, PLA2G4D, PLIN3, PLK1, PLRG1, PLS3, PML, PMPCB, PMS2, PNKP, PNN, PNPT1, POC5, POGZ, POLA1, POLA2, POLD1, POLD2, POLD3, POLD4, POLE4, POLR1G, POLR2A, POM121, POM121C, PPA2, PPAN, PPFIA1, PPIA, PPIF, PPIG, PPIL2, PPIL4, PPM1G, PPME1, PPP1CA, PPP1CB, PPP1CC, PPP1R11, PPP1R14A, PPP1R14B, PPP1R14C, PPP1R2, PPP1R2B, PPP2R5A, PPP2R5C, PPP2R5D, PPP2R5E, PPP4R3A, PPWD1, PQBP1, PRCC, PRDM2, PRDX1, PRDX3, PRKDC, PRKRIP1, PRMT5, PRORP, PRP4K, PRPF3, PRPF31, PRPF38B, PRPF4, PRPF6, PRPF8, PRR12, PRR15, PRR3, PRRC2A, PRRC2B, PRRC2C, PSIP1, PSMA1, PSMA7, PSMA8, PSMD3, PSMD4, PSMD9, PSME3IP1, PSME4, PSPC1, PTBP1, PTBP3, PTCD3, PTMS, PTPN11, PTPN2, PTPN20, PTRHD1, PUF60, PUM3, PUS1, PWP2, PWWP2A, PYROXD1, QRICH1, QSER1, RACGAP1, RAD17, RAD21, RAD51AP1, RAI1, RALY, RALYL, RAN, RANBP1, RANBP2, RANBP3, RB1, RBBP4, RBBP5, RBBP6, RBBP7, RBM10, RBM14, RBM15, RBM17, RBM20, RBM22, RBM25, RBM26, RBM27, RBM28, RBM33, RBM34, RBM39, RBM5, RBM6, RBMX, RBMXL1, RCC1, RCC2, RCOR1, RCOR2, RCOR3, RDX, RECQL, RECQL5, REXO1, REXO2, RFC1, RFX5, RGPD1, RGPD2, RGPD3, RGPD4, RGS10, RIF1, RIOX2, RMI1, RNASEH2B, RNF113A, RNF114, RNF169, RNF40, RNGTT, RNMT, RPA1, RPAP2, RPL10, RPL10A, RPL10L, RPL11, RPL13, RPL14, RPL17, RPL18A, RPL19, RPL21, RPL22, RPL23A, RPL24, RPL27, RPL27A, RPL28, RPL29, RPL3, RPL30, RPL31, RPL34, RPL35, RPL36, RPL4, RPL5, RPL7, RPL7A, RPL7L1, RPL9, RPP30, RPP38, RPRD2, RPS10, RPS11, RPS14, RPS19, RPS20, RPS21, RPS23, RPS25, RPS27A, RPS3, RPS3A, RPS4X, RPS4Y1, RPS4Y2, RPS6, RPS6KA4, RPS6KB1, RPS7, RPS8, RPS9, RPSA, RREB1, RRN3, RRP12, RRP15, RRP1B, RRP8, RRS1, RSBN1L, RSF1, RSL1D1, RSRC2, RTEL1, RTF1, RTF2, RTKN, RTTN, RYBP, S100A10, S100A11, SAE1, SAFB, SAFB2, SAMHD1, SAP30, SAP30BP, SARNP, SARS2, SART1, SART3, SATB2, SCAF1, SCAF11, SCML2, SCNM1, SDAD1, SDHA, SEC16B, SEC61B, SEC63, SELENOH, SENP3, SENP6, SEPTIN5, SEPTIN9, SERBP1, SERF2, SET, SETD2, SETD3, SETD5, SETDB1, SETX, SF1, SF3A1, SF3A2, SF3A3, SF3B1, SF3B2, SFMBT1, SFMBT2, SFPQ, SH3GL1, SH3GLB1, SHMT2, SHROOM2, SIN3A, SIN3B, SINHCAF, SIRPA, SLBP, SLC25A3, SLC25A4, SLC25A5, SLC25A6, SLC27A4, SLC4A1AP, SLC6A7, SLTM, SLU7, SLX4, SMARCA1, SMARCA2, SMARCA4, SMARCA5, SMARCAD1, SMARCAL1, SMARCC1, SMARCC2, SMARCD1, SMC3, SMC4, SMC5, SMCHD1, SMN1, SMNDC1, SNCA, SNF8, SNRNP200, SNRNP27, SNRNP40, SNRPA, SNRPA1, SNRPB2, SNRPE, SNW1, SNX6, SNX9, SOD2, SON, SP100, SPAG7, SPART, SPECC1L, SPEN, SPIN1, SPIN3, SRBD1, SRCAP, SREK1, SRP14, SRRM1, SRRM2, SRSF10, SRSF12, SRSF3, SRSF4, SRSF5, SRSF6, SS18, SSB, SSBP1, SSRP1, STAG1, STARD13, STAT6, STEEP1, STIM1, STIP1, STK33, STK38, STK38L, STMN1, STMN2, STOML2, STRN, STRN3, STT3B, SUB1, SUCLA2, SUCLG2, SUDS3, SUGP1, SUGP2, SUMO2, SUMO3, SUPT16H, SUPT5H, SURF6, SUZ12, SYMPK, SYNCRIP, SYNE2, TADA1, TADA3, TAF2, TAF3, TAF6L, TAGLN, TAGLN2, TARDBP, TASOR, TASP1, TBC1D13, TBC1D24, TBCB, TBL3, TCF19, TCF20, TCF25, TCF3, TCOF1, TDP1, TEFM, TERF2, TERF2IP, TES, TESK2, TEX10, TFIP11, THAP12, THAP4, THOC2, THOC5, THOP1, THRAP3, THUMPD1, THUMPD2, THYN1, TICRR, TIMELESS, TIMM44, TK1, TLE1, TLE3, TLK2, TLN1, TMA16, TMA7, TMLHE, TMPO, TMSB10, TOM1L1, TOP1, TOP2A, TOP2B, TOX4, TP53, TP53BP1, TP53I11, TP73, TPR, TPX2, TRA2A, TRA2B, TRAP1, TRIM28, TRIM33, TRIP12, TRIR, TRMT1, TRMT10A, TRMT6, TRPS1, TRRAP, TSLIG2, TSNAX, TSR1, TSSC4, TTC12, TTC33, TTLL12, TUFM, TUT1, TXNDC9, TXNL4A, TXNRD1, U2SURP, UBA1, UBA52, UBB, UBC, UBE2E1, UBE2E2, UBE2E3, UBE2K, UBE2M, UBE2S, UBE2T, UBE2V2, UBN1, UBTF, UBXN1, UBXN7, UHRF1, UHRF2, UIMC1, UNC119B, UNC45A, UPF1, UQCRC2, USP1, USP10, USP13, USP19, USP22, USP36, USP48, USP7, UTP11, UTP14A, UTP18, UTP20, UTP25, UTP3, UTRN, VCP, VCPIP1, VIM, VIRMA, VPS33B, VPS72, VRK1, WAC, WAPL, WBP11, WBP4, WDHD1, WDR12, WDR33, WDR4, WDR43, WDR45B, WDR46, WDR70, WDR74, WIZ, WNK1, WRN, WRNIP1, XAB2, XPC, XPO5, XRCC1, XRCC4, XRCC5, XRCC6, XRN1, YAP1, YARS1, YEATS2, YLPM1, YTHDC1, YWHAH, YWHAZ, YY1, ZBTB10, ZBTB34, ZBTB4, ZBTB7A, ZBTB7B, ZC3H11A, ZC3H14, ZC3H15, ZC3H18, ZC3H4, ZC3H8, ZC3HC1, ZCCHC8, ZFAND6, ZFHX4, ZFP91, ZFR, ZHX3, ZMAT2, ZMYM2, ZMYM3, ZMYM4, ZMYND8, ZNF148, ZNF174, ZNF207, ZNF217, ZNF280C, ZNF281, ZNF318, ZNF326, ZNF384, ZNF462, ZNF512, ZNF512B, ZNF516, ZNF532, ZNF536, ZNF592, ZNF608, ZNF609, ZNF618, ZNF638, ZNF639, ZNF644, ZNF687, ZNF706, ZNF740, ZNF787, ZNF800, ZNF804B, ZNF830, ZRANB1, ZRANB2, ZYX, ZZZ3
Column: 13062_2026_900_MOESM2_ESM.xlsx-S1-Table_S1_1493_kbhb-related_genes

Genes (320): ACAA2, AHCY, AHNAK, AK4, AKAP12, ALDH18A1, ALDOA, ALYREF, ANLN, APBB1, APEX1, APIP, ARFGAP1, ARHGEF17, ARID3A, ARMC1, ATP6V1E2, AURKA, AURKB, BCL9, BEND3, BLM, BRCA1, BRIX1, BUB1B, C1orf198, CACYBP, CALU, CASZ1, CBX2, CBX3, CCDC137, CCDC86, CCT2, CCT3, CCT5, CDCA2, CFL2, CHAF1A, CHAF1B, CHD7, CKAP2L, CKAP5, CKS2, CMAS, CNN3, CNP, COPS7B, CPSF1, CPSF3, CPSF6, CSRP1, CSTF3, CTTN, DCUN1D5, DDX27, DDX39A, DDX39B, DDX52, DHX37, DKC1, DLG3, DMD, DNAJA3, DNAJB1, DNMT1, DOT1L, DSP, DUS1L, DYSF, EBNA1BP2, ECHDC1, ECT2, EED, EEF1A2, EHMT2, EIF3CL, EIF4A3, EIF4EBP1, ENO1, EPB41L2, EPB41L3, FABP5, FAM169A, FANCD2, FANCI, FBXO45, FEN1, FER, FHL1, FKBP3, FKBP4, FSAF1, GAPDH, GGCX, GINS3, GMNN, GNL3, GPI, GPN1, GTSE1, HDAC1, HDGF, HDIP1, HEATR1, HELLS, HLTF, HMBS, HMGA1, HMGA2, HMGB2, HMGB3, HMGN1, HNRNPAB, HSP90AB1, HSP90B1, HSPA4L, HSPA6, HSPD1, HSPE1, HYCC1, IARS2, IDH2, INCENP, JPH2, KDM1A, KIF20B, KIF22, KIF23, KIF2A, KIF2C, KIF4A, KIFC1, KPNA2, KRT18, LDHA, LDHB, LIG1, LIG3, LMNB2, LRPPRC, LRRC59, LSM12, MAGED1, MAGOHB, MAP4, MASTL, MB21D2, MCM3, MDH2, ME3, MEN1, METTL1, MKI67, MOB3B, MORC2, MRGBP, MRPL12, MRTO4, MSH2, MSH6, MTA3, MTHFD1L, MTHFD2, MYBL2, MYL6B, N4BP1, NACAD, NACC1, NASP, NAT10, NCAPD3, NCAPG, NCAPH, NDE1, NEBL, NEFL, NEXN, NFIC, NFYA, NIPSNAP3A, NOL11, NOL6, NONO, NOP56, NOP58, NOPCHAP1, NPM1, NRGN, NSUN2, NVL, OAT, OGT, PABIR1, PAICS, PAK1IP1, PAPSS1, PARP1, PARVB, PAXIP1, PBK, PCNA, PDCD5, PDLIM1, PDLIM3, PFDN2, PFKP, PHF2, PHF6, PHLDB2, PLK1, PMS2, PNN, PNPT1, POLA2, POLD2, PPIF, PPM1G, PPME1, PPP1R14A, PPP1R14B, PPP1R14C, PPP2R5A, PRKDC, PRMT5, PRPF3, PRR15, PRR3, PSMD4, PTMS, PUS1, RACGAP1, RAD51AP1, RAN, RANBP1, RBM28, RCC1, RCC2, RCOR2, RDX, RECQL5, RGS10, RMI1, RPL17, RPS10, RRS1, RTKN, RYBP, SAMHD1, SARS2, SATB2, SCML2, SCNM1, SDHA, SHMT2, SIRPA, SLBP, SMARCA2, SMARCA5, SMC4, SNCA, SNRPA, SNRPA1, SNRPE, SPIN3, SRSF12, SSBP1, STARD13, STIP1, STK33, STMN1, STMN2, TAF2, TAGLN, TCF19, TCF3, TDP1, THOP1, THUMPD2, TICRR, TIMELESS, TK1, TLN1, TMPO, TMSB10, TOM1L1, TOP2A, TPX2, TRAP1, TRMT1, TRPS1, TTLL12, TUT1, TXNRD1, UBE2E2, UBE2S, UBE2T, UHRF1, UTP14A, UTP20, UTRN, VIM, VPS72, VRK1, WDHD1, WDR12, WDR4, WDR46, XPC, XPO5, YWHAZ, ZBTB4, ZC3H8, ZHX3, ZNF217, ZNF280C, ZNF281, ZNF512B, ZNF687, ZYX
Column: 13062_2026_900_MOESM2_ESM.xlsx-S3-Table_S3_320_overlapping_genes_between_LUAD_DEGs_and_kbhb-related_genes

Paper: PMC13725990
